Paper: PMC10534092
Source: Rummagene, which extracts columns of genes from supplementary tables. Genes are given as human symbols even where the study used another organism, and not in the table's order.

Column: mmc5.xlsx-Targets_related_to_CM-TLR2
Caption: Supplementary data 5
Genes (803): GRK1 XIAP TUFM ESRRB IMPDH2 FABP3 FABP4 PKMYT1 LYN ACTR2 PDGFRA NAT10 HIPK2 GNAI2 ABCC2 ALOX12 PI4KB KCNA1 MAP2K4 HDAC6 MYLK4 CYP2E1 RAPGEF3 CDC42BPB PARP1 NPY1R CSNK1G3 MC5R KAT2B MAPKAPK3 CHD4 MAP3K13 NEK11 DNAJA1 ITK CDC7 SHBG SLCO1B1 ALDH2 CTSG PRKCE LMNA ILK ESR1 PTPN1 PDE5A DYRK2 MAP3K11 CASK STK17B PRKCZ PRKD2 CSNK1G1 CXCR2 PLA2G1B PIK3C2G UGT1A9 MAP3K10 CAMK4 MAP4K5 BRSK2 STK39 CMPK1 PRKCH SBK3 PTGES LIMK1 RELA CXCL8 RAB10 GPR84 JAK2 MATK RAB27A TNKS2 NPSR1 CAMK2G RAN NQO2 NDUFA13 BLM CDK16 ULK2 CILK1 PTPRA ADCK1 PAK2 PRKCB IRAK1 ACVR2B MAPK15 MCM4 APRT ADRA1D CDK5 MAP3K2 TDP1 PIK3CB ACAD10 KAT5 ESR2 LIMK2 CA5A CSNK1E ALK TNKS STK38L NTRK3 ACAD11 MYLK LCK CYBB PPARG TNK2 MAP3K9 PKN2 CYP51A1 CCR2 AR FECH TAOK2 ADORA3 FER RPS6KA4 RPS6KA1 RECQL SLC22A2 TBK1 AGTR2 MAP4K1 ABCB1 HCK HDAC1 EPHB4 MAPK13 OPRD1 BMPR1A AK2 TGFBR2 PDK1 RPS6KA2 NPC1 SRPK1 UGT1A7 TLK1 UGT2B7 ESRRA HSD17B2 PTPN2 SLC47A1 GPR119 CHRNB2 PAK1 CBR1 MYH10 AVPR1A PHKG1 BRSK1 NTRK2 NEK7 MAPK6 GARS1 ADCK5 PITPNM1 ADRB1 PRKAR2A PASK JAK1 AHR TRPM6 HRH1 EPHB1 THPO CA14 RIPK1 GSK3B MAP3K7 CCKAR PRKAG1 CHRM2 KIT CDKL1 SNRNP200 PTPRC DPP4 ERBB2 DRD2 CNR2 LATS2 SMN1 ABL2 NEK9 PPARD APEX1 RAB6A STK25 ROCK1 ABCC3 SIK1 BUB1 MAPK8 MAP3K4 TNF STK35 BCR ROCK2 CYP2B6 CYP2C9 EIF2AK1 GTPBP4 AXL MDN1 PTGS1 RPS6KB1 UGT1A8 ABCC4 SRPK2 STK11 SRPK3 CA4 HTR6 ALDH5A1 DDX6 PIM1 POLB MAOB TGFBR1 MAP4K3 ALOX15 TACR2 BMX SUCLA2 CDK8 CTNNB1 SLC22A1 GAA NEU2 USP1 MTNR1A DUSP3 UGT2B15 POLL CA2 PRKX CES1 FASN CCNB2 ACVR1 MAP2K5 ATAD5 CDK10 MAK ACTR3 MC3R MMP1 SMC2 PRKAA2 NEK6 AKT1 TAOK3 TIE1 RXRA TYRO3 NLK PRKG1 SOAT1 INSRR PTPN6 FLT3 FGFR4 MST1R LRRK2 PAK5 MAPK4 NR1H2 SLC47A2 MAP2K3 SIK3 CHUK FGFR3 CDK11A APOBEC3G ELANE CCNB1 MAP2K1 OXSR1 CA12 ATG4B NOS1 RIPK2 CCR5 IDO1 GLP1R PIK3CD PAK6 ADRA2C MPHOSPH8 POLH NUAK1 SLCO1A2 VRK3 TRPV1 DRD4 ARSA DDX1 NEK4 CDK12 TNNI3K NPY2R EPHA1 USP2 MAST1 WEE1 HSD17B7 CDK6 CYP19A1 CSNK1G2 STK32B PAK4 PIM2 APP PRKAA1 CAMK1D EIF2AK4 TACR1 MAP3K6 EIF2AK2 VRK2 FFAR1 ZAP70 PLA2G2A TLK2 MARK4 PTK6 CBX1 MKNK2 DSTYK CA1 PMP22 EPHA3 CAMK1G F2 FGFR2 SFN CYP2D6 IKBKB PRKAG2 SLC6A3 MAP4K4 DAPK3 F7 MYLK3 ERN1 CAMK2B MUSK NEK1 MET EPHA8 CDK13 PAX8 CAMK2D TERT PAICS EPHB3 TEC CXCR1 HTR2A AMY1A SLC6A2 GAK OXR1 RIOK2 RPS6KA3 ACOX3 MERTK BACE1 DRD1 DAPK1 SIGMAR1 MYOC DNMT1 CHRM3 HIF1A MAPK7 EPHA2 ATXN2 RAB9A SLCO1B3 MAT2A BAZ2B RXFP2 MARK1 PTK2 POLI BMPR2 HTR2B ABL1 MAOA ALB MTOR SGK2 ADK IKBKE SGK3 AKT2 PCYT1A SBK1 MBNL1 MGAM OLA1 CLK2 THRB IGF1R POLK BLK NLRP3 PLK3 KAT2A UGT1A3 DCLK2 MYLK2 BRAF ERCC2 FFAR4 PTGER2 EPHB6 UGT1A4 MARK3 MAP3K1 RXFP1 STK10 SGK1 DHCR24 COQ8B JAK3 TNFRSF10B RAF1 GBA1 MAP4K2 MYH14 ALOX5 HUNK ABCG2 HBB DCLK3 DDR1 ULK1 LDHA AVPR1B WEE2 NOX4 CHEK1 DCLK1 CHRM1 STK26 PTPN7 CRK PTK2B CYP1A1 CALCR MAPKAPK2 TNK1 CSF1R OPRK1 ABCB11 STRADA PDPK1 BCL2 CYP2J2 PIP4K2A DDX3X CDKL2 DYRK3 CLK4 UGT1A6 GNAS NFKB1 TSSK1B CSNK2A1 PGRMC1 FYN HMGCR PRKCI SMAD3 CDK3 CHRNA4 MAP3K12 MYO3B KDM4A PIP4K2B RORC SLC25A5 CSK PRKAB1 YES1 RAPGEF4 NTRK1 PSMC4 EHMT2 RGS4 BMPR1B UGT1A10 CA5B TYK2 ANKK1 SNRK SMPD1 NUAK2 KDR IDH1 ETFB EPHB2 HIPK3 CDKL5 RPS6KA6 MC4R CDC42BPG TOP2B PRKACG STK17A KCNH2 OPRM1 CDC42BPA ROS1 CYP2A6 CHRM5 NIM1K BMP2K MPO MAPK11 ERN2 ADORA2A DNMT3A PIP4K2C AKR1B1 ACADVL ALDH1A1 BRCA1 PTAFR CBR3 ARAF CIT GSPT2 HMOX2 PLK1 CSNK1D EYA2 ACOX1 LATS1 MAPK10 ODC1 PTGS2 BTK TBXAS1 PRKCG CDK17 RIPK3 VEGFA PRP4K MMP9 MAPK9 DAPK2 DYRK1B AKR1B10 PRKCD MAP3K15 IL2 PIK3CA OPA1 INSR PON1 STK24 CYP2C19 EP300 PRKD3 CASP1 PIP5K1C MAPK3 SRPRA MITF PTPRS MAPKAPK5 PLA2G4C STK16 SRC AOX1 EDNRA CCR4 PEBP1 HTR2C MIF PPP3CA MAP2K6 TNIK ACVR1B LTK MAPK14 CFTR HSD17B10 NR1H4 PLK4 RPS6KA5 CA6 BDKRB2 CSNK1A1 PIK3C2B PIM3 TESK1 TARDBP QPCT PYGL CD38 MTREX CLK1 PRKACB ATM CDKL3 STK33 CSNK2A2 FARSB CHEK2 CA3 ADRB2 MAP3K3 TXK EPHA6 MAP2K7 SYK HSD17B1 ADORA1 FGR NFE2L2 STK38 TP53 TK1 NR1H3 HIPK1 CYC1 MAP2K2 MAP3K20 AURKC FGFR1 GMNN CDK7 PRKG2 SLK CDK19 DYRK4 CYP1B1 MKNK1 PIP5K1A KCNMA1 PIN1 CDK9 FLT1 PRKACA TEK CYP3A4 MPEG1 ACSL5 DCK PDXK CDK1 AURKB FLT4 CNR1 DRD3 FEN1 RIOK1 TOP1 AAK1 RET PKN1 ADRB3 ULK3 ACVR2A CYSLTR1 TAOK1 CDK2 SLC22A3 STK32C MYT1 FES HPGD ERBB3 GLS HTT PKM SLC6A4 PIK3CG PHKG2 TTR FRK GSK3A XDH PPARA NR1I2 DCTPP1 MTNR1B CTSB PRKCA TP53RK CLK3 ERBB4 CDK4 ADRA2A EPHA7 MAPK12 CDK18 TTK NR3C1 WRN SIK2 HRH2 TSHR MYO3A CA9 MAPT AURKA ACVRL1 MAP3K19 BCHE SLCO2B1 MARK2 HIPK4 SLC5A7 COQ8A IRAK3 NEK5 CSNK1A1L PBK PDGFRB MELK CAMK1 VDR PLK2 STK3 AKT3 STK4 NEK3 EEF2K DDR2 RIPK4 EPHA5 CYP1A2 SEPTIN9 PAK3 NEK2 CHRM4 SRMS PFKP MAP3K5 MINK1 FAAH GRK5 PTH1R L3MBTL1 GRK2 GRK4 STAT3 STK36 VRK1 HSPA5 MCL1 PRKCQ DMPK CAMK2A EGFR SLC2A1 HSP90AA1 MAPK1 PYGB ABCC1 UGT1A1 ADRA2B CDK11B TOP2A VIPR1 CARS1 CDK14 HDAC7 SLC25A6 GRK6 EPHA4 PRKD1 PKN3 CAMKK1 APOBEC3F YARS1 KDM4E RIOK3 DYRK1A ACHE TSSK2 CA7 HMOX1 ALOX15B CAMKK2 CDK15 IRAK4 TRPA1 GRK7 STK32A

Column: mmc5.xlsx-Targets_related_to_SeCM-PTPN1
Caption: Supplementary data 5
Genes (804): XDH MARK2 CA1 LIMK2 ABCB1 PIK3C2G AKT3 APP MAP4K4 TLK2 EPHA7 SRPK3 CRK PRKAA1 ACADVL TRPA1 STK24 OPRK1 AURKA PTAFR GTPBP4 FGFR1 PIK3CG CYP1B1 MAPK10 PTGS1 ALB PTGS2 STK26 ITK SLCO1B1 RAB27A ACOX3 NEK7 ADRB3 PTPRA GARS1 BDKRB2 SLK MAPK13 BTK CA5B GRK2 CDK11A THRB AVPR1A VDR DYRK1B MYOC UGT1A1 RAPGEF4 MYT1 MYO3A FLT4 MAP4K2 ADCK1 CDK13 KIT PRKACA GLS ACAD11 MAP3K9 WEE2 BMPR1A MARK3 AKT1 PLK4 MC5R MAPK11 GRK4 ARSA SRPK1 KCNH2 TGFBR1 PRKCB MTOR FRK APRT ACAD10 UGT2B7 SNRK DDX3X PTGER2 HSD17B1 POLH PTPN7 PIP4K2C CTSG CDK5 MARK1 CXCR1 HCK GPR84 PAK4 STK3 GRK6 TYR STK33 SLCO1B3 CSF1R CSNK1D PTPN2 ABCC2 CFTR KDR RPS6KB1 MAK STK17B ADRB2 FABP4 RXFP2 CCKAR RPS6KA6 EHMT2 PRKCE HDAC1 NLK ADORA1 POLI ATM DCLK2 KCNMA1 NIM1K OLA1 ALDH2 CDK14 TSSK2 FLT3 XIAP ACVR2B CSNK1A1 HSD17B10 CDC7 EPHA3 ULK3 BMPR2 CDK4 THPO MAPK7 TTK VRK2 SMN1 CYP2J2 CDK17 CIT TYRO3 ACTR2 MAPKAPK2 STK32A GSPT2 TLK1 NUAK1 DYRK4 CHEK2 FLT1 SLC6A2 VEGFA PKM LYN TNKS2 MTREX BCR RAB6A PTH1R DUSP3 BRSK1 EYA2 CHEK1 SEPTIN9 PRKCD TOP2B SRPK2 HRH2 DCK LTK MINK1 NFKB1 CHRNA4 CBR1 STK11 DAPK3 CSNK1G1 MAP2K6 CDKL3 PRKD2 PTGES AK2 MAP3K1 ACHE PRKAA2 TRPM6 PTPRS DCLK3 CSNK1E CAMK4 MATK TNF MAPT GAA PKN1 UGT1A10 TAOK3 EPHA1 MERTK ACOX1 ACVRL1 BRCA1 MAOB TERT MTNR1A NEK9 DRD4 CA9 RIPK2 TBXAS1 PTK2B APEX1 CYP3A4 PCYT1A CHUK ALK ULK1 MAPK3 GRK5 FARSB PAK1 TNK2 CDK19 PRKCH EIF2AK2 ALOX15B PRKCZ CHRM4 PTK6 ABCC1 DSTYK CES1 DCLK1 IRAK1 HSPA5 NOX4 RXFP1 PLA2G1B DPP4 GBA1 EPHB3 JAK2 CCR4 TP53 GAK AKR1B1 ADRB1 SIK2 SLCO1A2 HDAC6 PIK3CD PRP4K CBR3 PDPK1 ALDH5A1 BUB1 DMPK ABCB11 MAP3K11 EPHA6 HTR2B ABCC3 TRPV1 TACR2 SMPD1 NQO2 NEK3 ALDH1A1 MAPK1 BRSK2 RPS6KA3 GPR119 F2 CAMK2D MAP3K5 CNR2 CCR2 MMP9 ESR2 AAK1 HIF1A CHRNB2 MAST1 DAPK1 FAAH NOS1 CTNNB1 VRK3 SRC EP300 MAP2K7 IDO1 UGT1A7 PLK3 ANKK1 PDXK CYP2C19 SFN HTT ZAP70 EPHA4 CYC1 PPARA GNAI2 DDX1 MTNR1B CYP2A6 ADORA3 EIF2AK1 SGK2 PDGFRA EDNRA PLK1 AMY1A TK1 ROS1 CDK18 MAPK9 MAOA SLC6A4 TNFRSF10B IKBKE RIOK3 PRKAB1 TSSK1B RAN GRK1 OPRM1 EPHA5 SLCO2B1 PI4KB SLC5A7 DRD2 ALOX12 CDK16 CDK9 CDK15 OXSR1 SLC2A1 PDGFRB CHRM5 PRKCQ SGK3 AKT2 CDK2 CSNK1G2 USP1 TYK2 GSK3B MAP2K4 FGFR2 HSD17B2 DDX6 CBX1 EPHA2 ADCK5 POLK TARDBP CDC42BPB ATAD5 UGT2B15 CAMK1 PRKACG SIK1 TOP2A TBK1 NUAK2 KCNA1 CYP1A1 WEE1 INSRR ACVR2A MAPK14 AURKB CDK1 SYK PRKACB ACVR1B CDK3 ABCC4 CLK1 BCL2 CSK SLC25A5 RET MBNL1 ACVR1 MAP2K5 HTR2C DDR2 CAMKK2 RORC PRKAG1 MAPK12 DRD3 DAPK2 ABCG2 MAP3K7 ADORA2A CYBB UGT1A9 USP2 ACSL5 PON1 STK4 FGR PIP5K1A COQ8A AVPR1B PRKD1 HSD17B7 PKN3 PIM2 MAP3K20 MAP3K4 BMPR1B ILK MAP3K15 CDK7 RIPK3 TGFBR2 BAZ2B SLC22A3 AGTR2 SOAT1 CDK10 TTR CALCR CDC42BPG CHRM1 KAT5 ODC1 TESK1 TEC NR1I2 SLC47A2 PRKAG2 KDM4A PRKG2 CD38 ESR1 PPP3CA MAP3K6 MCL1 CDKL5 YES1 PHKG1 CA4 HMOX1 STK32B LIMK1 CAMK1G MAP3K2 SBK1 MMP1 CLK3 MGAM CSNK2A1 TAOK1 PIP4K2B UGT1A4 RXRA RIPK1 CDK12 CNR1 EPHA8 PYGB PAX8 FER LRRK2 OPA1 MAP2K1 MAP3K19 RPS6KA4 PMP22 NPC1 TEK CCNB2 JAK3 ERBB4 ADRA2A NTRK3 ERN2 RAB9A MELK NPY2R EPHB2 DCTPP1 PAK6 MUSK HRH1 GMNN CDKL2 CDK8 PFKP EPHB6 DYRK3 MYH14 CARS1 MAT2A CASK CYP19A1 NTRK2 TUFM MARK4 PRKAR2A CYSLTR1 PIM3 SRMS CA6 FYN STK25 LATS1 MCM4 RPS6KA5 PARP1 MAP2K3 IRAK4 CA3 AHR GSK3A SLC47A1 CCNB1 CXCR2 NEK1 CSNK1G3 PIM1 VRK1 NR1H2 MYLK3 LMNA NEU2 HTR2A FGFR4 TOP1 CDK11B STK39 CAMK2G FABP3 NAT10 PITPNM1 HTR6 RPS6KA2 NLRP3 RIOK2 BMX RECQL KDM4E ELANE NR1H4 CYP2D6 OPRD1 MPO MAP4K5 PRKCA SLC22A2 LATS2 NR3C1 MAP4K3 TDP1 CSNK1A1L MAPK6 STK38 SMAD3 NEK6 ESRRB L3MBTL1 TNK1 TLR2 APOBEC3F TXK CYP51A1 MAP3K12 GRK7 RAPGEF3 BACE1 MKNK1 HIPK3 DNAJA1 ERN1 PAK3 AKR1B10 MYLK YARS1 MAPKAPK5 MDN1 ACTR3 ERCC2 PIP4K2A ADK PEBP1 STK17A EGFR PTK2 NPSR1 NR1H3 TAOK2 RIOK1 CHRM3 PSMC4 STRADA PGRMC1 CDK6 EPHB4 JAK1 MC3R CLK2 STK10 DYRK1A CSNK2A2 PRKX PDK1 FFAR1 MYLK2 QPCT CA7 SRPRA PIK3CB PPARG UGT1A6 FEN1 CCR5 LCK MYH10 AURKC ADRA2C PASK CYP1A2 ALOX5 PBK MAP3K3 VIPR1 RAF1 PRKD3 NEK4 MC4R BRAF BMP2K PLK2 HDAC7 PLA2G4C DYRK2 ABL2 BCHE CAMKK1 IKBKB CXCL8 PIK3CA EIF2AK4 HIPK4 PRKCG PPARD DDR1 SIK3 FFAR4 SLC25A6 MPEG1 HIPK1 NEK5 MAP3K10 CHD4 DHCR24 ATXN2 CA12 ATG4B HUNK ETFB NDUFA13 CA14 TNIK INSR ROCK2 CAMK2B PAK2 AR ARAF SGK1 PIN1 RIPK4 SIGMAR1 TNKS CAMK2A SLC6A3 MYO3B IL2 SBK3 EEF2K ULK2 STAT3 CDKL1 NPY1R SLC22A1 GNAS ALOX15 MET SMC2 PTPRC CILK1 MAPK15 PHKG2 NEK11 NEK2 CLK4 IMPDH2 TACR1 STK16 CHRM2 ERBB3 CAMK1D FGFR3 UGT1A3 PAICS SUCLA2 MST1R TIE1 MPHOSPH8 ROCK1 PLA2G2A FASN DNMT1 FES ESRRA MAPKAPK3 IRAK3 HMOX2 CYP2E1 PYGL PKMYT1 TP53RK CA2 PKN2 PTPN6 AXL MIF TNNI3K STK38L NTRK1 DRD1 STK36 MITF RGS4 PIP5K1C PRKCI MAP3K13 MAP2K2 MYLK4 HBB OXR1 MKNK2 CYP2B6 POLB UGT1A8 MAPK8 RAB10 BLK CASP1 SNRNP200 MAPK4 PAK5 DNMT3A MAP4K1 HPGD HMGCR KAT2B EPHB1 KAT2A WRN POLL PRKG1 TSHR NFE2L2 ADRA1D IDH1 CYP2C9 CTSB HIPK2 IGF1R STK32C ERBB2 BLM APOBEC3G GLP1R PIK3C2B COQ8B CA5A CMPK1 SHBG PDE5A ADRA2B STK35 CDC42BPA ABL1 LDHA AOX1 FECH RPS6KA1 F7 HSP90AA1 RELA
